Paper: PMC4412989
Gene lists read by software from the paper's tables and supplementary files (Rummagene). Names were converted to human gene symbols, whatever the organism studied; row order is not kept.

Column: ajas-28-5-605-Supplementary.pdf-0-Generation; ajas-28-5-605-Supplementary.pdf-1-Generation
Caption: Pedigree hatching was conducted in each generation and an individual recording system was used. **Supplementary Table S1**
Genes (6): BAG6 C6orf47 CLIC1 GPANK1 MSH5 PRB3
